Paper: PMC10660795
Gene lists read by software from the paper's tables and supplementary files (Rummagene). Names were converted to human gene symbols, whatever the organism studied; row order is not kept.

Column: CTM2-13-e1487-s008.xlsx-Sheet1-Unnamed_2
Caption: Supporting Information  Click here for additional data file
Genes (20): VWA1 LAMB1 COL15A1 SPARC HTRA1 MAP1B COL4A1 HSPG2 MYO1B IGFBP5 INSR MMP2 APLNR PMEPA1 COL4A2 HECW2 PLVAP COL6A2 LAMA4 FSCN1

Column: CTM2-13-e1487-s008.xlsx-Sheet1-Unnamed_6
Caption: Supporting Information  Click here for additional data file
Genes (20): CCDC85B TCF4 RGS3 PXDN ESM1 INSR YWHAH CXCR4 MCAM MARCKSL1 ANGPT2 RGCC SPARC CALM1 GNG11 LGALS1 PGF IL32 COL4A1 COL4A2

Column: CTM2-13-e1487-s001.docx-0-Gene
Caption: Supporting Information  Click here for additional data file
Genes (12): PROX1 EFNB2 CA4 LYVE1 COL4A1 PMEPA1 HSPG2 GJA5 SOX17 SELP ACKR1 AQP1
